Paper: PMC12124044
Gene lists read by software from the paper's tables and supplementary files (Rummagene). Names were converted to human gene symbols, whatever the organism studied; row order is not kept.

Column: 12916_2025_4127_MOESM1_ESM.xlsx-Table_S3-Unnamed_1
Genes (349): IGSF3, GDNF, GPRC5C, GGT1, MYL1, NOS3, CWC15, LGALS3BP, ASAH2, EPHA1, CLEC4D, CEMIP2, FTCD, CBS, CD80, CRIP2, PTGR1, SRP14, PAG1, NPHS1, TCOF1, MAPT, EFNA4, BPIFB1, HHEX, SMAD5, ANGPTL3, PTPRC, PPY, ANGPTL7, SCGB3A2, THOP1, SDK2, CCL21, HJV, PSRC1, LRRC38, ERBB2, CD101, VSNL1, CCL4, VSIG10, SMOC2, MSTN, NFYA, ITIH3, MRPL52, SERPINA3, MET, PLAT, CCL19, CORO6, PRAP1, IL17RB, PTGDS, IL1R2, ACY1, AIFM1, HEG1, CBLN4, CPXM2, PDGFC, AGRN, C19orf12, CD163, AKR1B10, ITGBL1, GDF15, DTNB, CRHBP, ST3GAL1, GLYR1, LDLR, NOS1, DSCAM, KDR, PSMG3, FRMD7, MYBPC1, PRSS22, NOMO1, FGFR2, ADGRG1, SERPINA12, TTN, GAST, CRLF1, NPPC, SH2D1A, PRUNE2, VSTM2L, EGLN1, GNPDA1, SSC5D, AP2B1, THBS4, LY9, LGMN, SELPLG, MUC13, GOLM2, FCRLB, MMP7, PON3, CXCL13, ICAM1, FAS, SKAP1, KLB, SGSH, CTSO, TIGIT, BAIAP2, HSPB6, AMN, ARSA, CDHR2, MVK, NEDD9, CAPN3, CLSTN3, CD207, BLNK, LGALS3, RFC4, IL32, CD274, LSP1, PGF, ADIPOQ, CCL3, S100A4, ADH4, TNFSF8, CXCL17, FUOM, SHPK, C9, PCDH9, AGRP, ERMAP, DNER, CFP, MXRA8, IGFBP1, GHR, RTN4R, APLP1, GBP1, QSOX1, TIMP1, FUT3, LAMP2, C1orf56, PCBD1, PLXNB2, CD164L2, PTS, TLR3, DUT, MYBPC2, CES2, SULT2A1, KYNU, LAMB1, CPM, FABP3, PDZK1, ST8SIA1, LEPR, DDR1, CDCP1, CD4, SFRP4, MEGF9, ENPP7, GCG, CDHR5, MATN3, FASLG, DLK1, ENO3, PTP4A3, PINLYP, UPB1, UROS, GNAS, GSTA1, APOBR, MEP1B, MASP1, CFC1, CTBS, CFHR5, BPIFB2, IL18, GALNT2, TNFRSF13C, SLAMF8, BMPER, APOF, INHBB, NHERF2, DCTPP1, CPPED1, RIDA, MME, MYOM3, EPS8L2, RET, ADH1B, MYL11, C1RL, CD22, RBP5, PSG1, OSTN, CD244, APOA1, NPY, LAMP1, MZB1, OCLN, KCTD5, LRRN1, FGFR4, SPINT2, CCN1, ACP5, SCRIB, HGF, SLC39A14, MAN2B2, MTUS1, S100G, GSTA3, TNFRSF13B, IGFBP2, TNN, EZR, PON1, SIGLEC9, OSM, CD5, COCH, FETUB, AFM, DMD, DDAH1, GUSB, CRIM1, STAB2, APOM, CHLSN, APOC1, LRG1, MCEMP1, FGL1, GALNT7, CD300LG, SCLY, TREH, IGF2R, FCRL2, AHSG, NPPB, MICB, CD72, SELE, GFRA1, ALDH3A1, ACE2, APOA2, SPINT1, MB, IL18R1, KLK15, SART1, CKB, PLA2G7, ZHX2, KRT18, TGFBR3, FABP1, KRT8, LRIG1, GZMA, CSF2, CDH15, PLTP, ADAMTS13, CHRDL2, DCXR, ASGR2, HS6ST2, PLA2G15, ANGPTL2, CEACAM16, CHCHD10, KLK14, HSD11B1, ALDH1A1, SUOX, SIGLEC8, XCL1, FUCA1, SUMF2, C7, INPP5J, STC1, PBXIP1, ELOA, ENTPD2, IGFBP3, MLN, IGSF21, SORD, CD38, INHBC, NFASC, FCN2, DCBLD2, FAP, LPL, POMC, CD6, TNFRSF12A, KHK, SDC1, CLUL1, CLEC4A, VMO1, CD200R1, DUSP29, ECM1, CD28, AGR3, ADAMTSL2, TCTN3, SHBG, GAS2, MMP13, NEB, FGA, SSC4D, MFGE8, IDO1, PRCP, FCRL1

Column: 12916_2025_4127_MOESM1_ESM.xlsx-Table_S4-Table_S4_MR_Steiger_directionality_test_for_significant_Insulin-proteins-CAD_associations_obtained_from_two-step_MR; 12916_2025_4127_MOESM1_ESM.xlsx-Table_S6-Table_S6_Sensitivity_analyses_for_significant_Insulin-proteins-CAD_associations_using_different_analytic_methods
Genes (9): AGRP, GZMA, PLA2G7, HHEX, GAST, CPXM2, PTPRC, LDLR, CCL4
